Gene lists read by software from the paper's tables and supplementary files (Rummagene). Names were converted to human gene symbols, whatever the organism studied; row order is not kept.

Genes (831): AAGAB ABCB9 ABCF3 ABHD14A ABHD14A-ACY1 ABHD14B ABHD2 ABTB3 ACIN1 ACOX3 ACSS2 ACTN3 ACY1 ACYP2 ADAM15 ADAMTS6 ADK ADM ADO AGBL5 AGER AHNAK AKR1D1 ALAD ALDH3B1 ALKBH1 AMPD3 ANAPC11 ANAPC16 ANGPT2 ANKRD13D ANKRD18B ANKRD7 ANKRD9 ANKS1A ANO6 ANTXR1 ANXA7 AP1M2 AP2M1 APOM ARAP1 ARHGAP12 ARHGDIB ARHGEF38 ARID1A ARID5B ARL14EP ARL15 ARL5B ARL6IP4 ARPC1A ARPC5 ART4 ASB8 ASCC1 ASRGL1 ASTN2 ASXL2 ATF4 ATG16L2 ATG7 ATOH8 ATP2B1 ATP5F1D ATP6V1D ATP6V1G1 ATXN1 AUP1 B3GALT4 B3GNT5 BAG5 BAG6 BAIAP2L1 BANP BARX1 BBC3 BCAP29 BCAT1 BCL2L2 BCL2L2-PABPN1 BCL9 BHLHE40 BLM BLOC1S5 BMAL1 BMI1 BMP4 BMP6 BNC2 BPTF BRD9 BRIX1 C10orf105 C12orf60 C19orf44 C1orf21 C5orf22 C6orf47 C9orf43 CACNB1 CALR3 CAMK2G CAMTA1 CAND2 CAPRIN2 CAST CAV2 CBARP CBX1 CBX7 CCDC170 CCDC184 CCDC6 CCDC61 CCDC71L CCDC8 CCDC82 CCDC97 CCNT1 CCPG1 CCT4 CDC14B CDC37L1 CDC50A CDCA2 CDH23 CDH24 CDK14 CDK2AP1 CDK5RAP3 CDK6 CDKN2D CEBPB CELSR1 CEP250 CEP57 CFAP161 CFAP251 CFAP65 CFLAR CGAS CHD1 CHRNB2 CHST3 CIMAP1B CIMAP1C CIMIP6 CIRBP CIZ1 CLEC18C CLIC5 CLK3 CLOCK CLTC CNRIP1 COG5 COL27A1 COL2A1 COL3A1 COL5A2 COL7A1 COLGALT2 COMMD1 COMMD3 COMMD3-BMI1 COMTD1 COPZ2 COX5A COX7A2 CRADD CREB3L2 CREB3L4 CRIM1 CRIP1 CRIP2 CRTC2 CSNK1E CSNK1G3 CSNK2B CSRNP1 CTCF CTNNAL1 CUL2 CUX1 CYB561D2 CYP26B1 DALRD3 DAO DAPK1 DCAKD DCST1 DCTN3 DCTN6 DDI2 DDIT4 DENND5A DHRS3 DIDO1 DLEU7 DMAC2L DMPK DNAAF10 DNAH2 DNAJB11 DNAJB12 DNAJB5 DNAJB6 DNAJC21 DNAJC5 DNAJC5G DNM1 DOC2A DOK1 DRG1 DROSHA DSE DUS4L DVL3 DYNC1I1 DYRK1A DYRK1B DYSF E2F7 EBF2 EDEM3 EGFLAM EGR2 EHBP1L1 EHD2 EIF2B5 EIF2S1 EIF4A1 EIF5B ELL2 ELL3 ELOVL5 EMILIN1 ENAH EPAS1 EPS8 ERCC1 ERCC6L2 ERP27 ERP29 ERRFI1 ESR1 FAAP20 FADS1 FADS2 FAM171A2 FAM180A FAM53B FAM76B FAM89B FANCC FARS2 FBL FBXL13 FBXL17 FCGR2A FEM1B FGD4 FGF1 FGF11 FGFR3 FIP1L1 FLAD1 FLOT1 FOCAD FOXC1 FOXO1 FOXP2 FRK FRMD8 FRS2 FTO FUT8 GABRA4 GADD45B GAREM1 GARNL3 GDF5 GET1 GGA1 GGT7 GID8 GLIS1 GLIS3 GMDS GNG7 GNS GPANK1 GPATCH8 GPHN GPRC5A GPSM3 GPX4 GRN GSN GSTCD GTF2A1 GULP1 GZF1 H1-2 H2AC6 HACL2 HAUS3 HAUS8 HDAC7 HDGFL2 HDGFL3 HIF1A HINT1 HIRIP3 HK1 HLCS HMGN4 HNRNPUL1 HOMEZ HOOK2 HOXB7 HOXB8 HRH1 HSD17B12 HSP90AB1 HSPA1A HSPA1B HSPA1L HSPA5 HSPA6 HTRA2 ICAM1 IER3 IFRD1 IGF2BP2 IGFLR1 IHH IL1R1 IMPDH2 INO80E INSR INTS12 IPO7 IQCH IQGAP1 IQSEC1 IQUB IRX3 IRX5 ISOC1 ITGA1 JADE1 JMJD1C JRKL JSRP1 JTB JUNB KANK1 KANSL2 KAT2B KCNMA1 KCNMB4 KCNN3 KDM4B KDM6B KHK KIF12 KIF24 KLF16 KLF4 KLHL21 KLHL24 KMT2B KPNB1 KRI1 L2HGDH L3MBTL2 LAMA3 LBH LEPROTL1 LGALS3 LHPP LIME1 LIN37 LMAN1 LNX1 LOXL3 LPIN2 LRRC28 LRRC37A3 LRRC46 LSR LTBP1 LTBP3 LYRM7 M1AP MACIR MAGEF1 MAML2 MAP2K7 MAP3K11 MAP4K3 MAPRE3 MATN3 MATN4 MBNL1 MCF2L2 MCPH1 MDM2 ME3 MED13 MED24 MEGF10 MERTK MESP1 MGP MICU1 MIDN MIEF1 MIIP MKRN2 MKRN2OS MLXIP MOCS2 MORN1 MRNIP MRPL10 MRPL14 MSL2 MTAP MTMR14 MTMR2 MTO1 MTPN MTUS1 MVB12B MXD4 MYO1D MYO9B MYOC MYORG MYOZ3 NAA40 NAA60 NANS NCAPH2 NCKAP5 NCOA7 NDC1 NDST2 NDUFAF3 NDUFS8 NEBL NELFA NELFE NFATC1 NFE2L1 NFIB NFKBIE NFX1 NGF NIBAN1 NIPA2 NIPBL NLGN2 NMB NMD3 NMT1 NOB1 NOG NOL12 NPB NPRL2 NR2F6 NREP NSMF NSUN6 NUDT2 OAZ1 OAZ2 ODR4 OGFOD2 OS9 OSBPL10 OSMR OST4 OTUD1 P3H2 P4HA1 P4HB PALM2AKAP2 PAM PAPPA PARK7 PARP16 PBX2 PCBP4 PCNX3 PCNX4 PCOLCE2 PCTP PCYT2 PDE8A PDZD2 PEDS1 PEDS1-UBE2V1 PELI1 PELO PER1 PER3 PEX13 PEX26 PEX5 PFKM PHF13 PIAS1 PIGB PIK3R1 PIM3 PIP4K2A PIP5KL1 PITPNM2 PITX1 PKD1 PLAU PLB1 PLCL2 PLEKHG2 PLEKHH2 PLEKHJ1 PLOD2 PLPP6 PLXDC2 PLXNC1 PNO1 PNPLA7 PNPLA8 PNPO PNRC1 POLE3 POLN POT1 PPA2 PPAT PPFIBP2 PPP1R3B PPP1R3E PPP2R1A PPP3CB PPP3R1 PRDX2 PRKACB PRRC2C PRSS3 PSENEN PSMD5 PSMD9 PSME4 PTGR1 PTK6 PTPN3 PTPRJ PUS10 PUS7 PXDC1 QRICH1 QTRT1 RAB11A RAB11FIP5 RAB18 RAB31 RAB6A RABGAP1 RAD1 RAD23B RAI14 RALGDS RALGPS1 RANBP6 RARB RASA2 RASSF1 RBFA RBFOX2 RBM22 RBM4B RBMS1 RBPJL REEP3 RER1 RERE RERG REXO1 RFESD RFLNA RFX3 RGL1 RGMA RIC8B RICTOR RILPL2 RING1 RINT1 RNASEH2A RNF11 RNF130 RNF182 RNF4 RNF5 RORA RPGRIP1L RPL18 RPL19 RPL32 RPLP1 RPP25 RPP25L RPS18 RPS19BP1 RPS24 RRAS2 RTEL1 RTN4 RUNDC3A RUNX2 RYK S100A10 SAMD4A SAMD8 SANBR SBF2 SCAMP2 SCAMP5 SCO2 SCRN2 SCUBE3 SCYL1 SDC1 SEC11A SELENOO SENP1 SENP3 SERF2 SERTAD2 SETX SF3A2 SGMS1 SGPP1 SH3BP5 SIPA1 SIRT7 SIX5 SKI SKIC2 SLC17A5 SLC1A1 SLC25A13 SLC25A39 SLC25A45 SLC28A1 SLC29A1 SLC29A3 SLC2A3 SLC2A4RG SLC30A3 SLC35B2 SLC39A1 SLC39A10 SLC39A14 SLC41A3 SLC44A2 SLC44A3 SLC45A1 SLIRP SLMAP SMAD3 SMAD6 SNRPC SNX11 SOCS2 SOX5 SOX6 SOX9 SP2 SP6 SPAG6 SPAG9 SPATA13 SPATA6L SPHK2 SPMIP6 SPOUT1 SPRY4 SPTBN1 SRD5A3 SSBP2 SSH1 SSH3 SSUH2 ST6GALNAC4 STAC2 STAP2 STARD10 STARD5 STAT3 STC2 STK11 SUPT3H SUSD5 SUSD6 SWT1 SYNE1 SYNPO TAF11 TARS2 TBC1D5 TBC1D9B TBCCD1 TBK1 TBX18 TEAD1 TEDC1 TERF2 TEX10 TFAP2A TGFB1 TGFB2 THADA THAP2 THAP3 THRA THSD1 TM4SF1 TMEM102 TMEM106C TMEM116 TMEM130 TMEM151B TMEM214 TMEM256 TMEM63A TMEM63B TMPRSS9 TMTC2 TNC TNFSF12 TNFSF12-TNFSF13 TNFSF13 TNIP2 TPR TRABD TRAF1 TRAPPC9 TRIM13 TRIM26 TRIM37 TRIM54 TRIM8 TRIOBP TRIP13 TRMT1L TRMT44 TRRAP TSC22D2 TSEN15 TSPYL4 TTC23 TTC32 TTLL7 TUBA8 TWF1 TXNDC5 TXNDC9 TXNL4A TYMP U2AF1L4 UBAP1 UBAP2 UBE2Q1 UBE2R2 UBP1 UBXN6 UCKL1 UHRF2 ULK3 UNC5B UQCC1 UQCRC1 USF2 VCL VEGFA VGLL4 VPS52 WASL WDR35 WDR43 WDR6 WDR73 WEE1 WNT3 WWP2 WWTR1 YEATS4 YWHAH ZBTB38 ZBTB46 ZBTB7B ZCCHC14 ZDHHC11 ZDHHC24 ZFC3H1 ZFP36 ZFP36L2 ZFYVE28 ZMYND10 ZNF143 ZNF174 ZNF324 ZNF365 ZNF367 ZNF407 ZNF426 ZNF512B ZNF532 ZNF592 ZNF619 ZNF846 ZNRD2 ZSCAN2 ZSCAN32
Column: 41586_2025_8771_MOESM3_ESM.xlsx-ST17-Unnamed_5

Genes (135): AARS1 ADO ALDH1A2 ANTXR1 ARHGDIB ARL6IP4 ASB16 ATG14 ATG4D BANP BMP6 BRWD1 C1QTNF8 CAMK2B CDK5RAP3 CEP72 CHRNA5 CHRNB1 CHST3 CLEC18A COG1 COG5 COL11A2 COL5A2 CRADD CTSF CTU2 CYBA CYP11B1 DEF6 DOT1L DPEP1 EBF2 ECRG4 EEF1AKMT2 EPC1 ERP27 FAM167A FAM53A FAM53B FARP2 FBN2 FCSK FES FGF18 FGFR4 FILIP1 FMOD FURIN FUT2 GFPT1 GMDS GML GNG7 HDAC5 HLA-DOA HLA-DPB1 HMGA2 ITIH4 JAZF1 JMJD4 KCNMA1 KCNN3 LGALS3 LIFR LMX1B LRIG3 LTBP1 MAX MGP MIDN MLXIP MYORG NEK4 NMB NT5DC2 OMG OVOL1 P3H2 PARK7 PAX9 PBRM1 PIK3R1 PLEKHA5 PMVK POLR2A PPP4C PRDM16 PRDM4 PRKG2 PRSS55 PSMC3 PSMG1 PTCH1 PTPRJ QTRT1 RAP1GAP REEP3 REST RFLNA RING1 RNF130 RNF144B RNF212 RPRD2 RTKN2 RXRB SDC1 SLC13A4 SLC25A13 SLC44A2 SMAD3 SMC1B SMG6 SNAP47 SPATA2L SSTR5 STK25 STMP1 TBX2 TEAD1 TNFSF12 TPPP TRIOBP TTBK1 UBAP1 USP8 UTS2 VGLL4 WWOX XKR6 ZCCHC14 ZNHIT2 ZNRD2 ZSCAN2
Column: 41586_2025_8771_MOESM3_ESM.xlsx-ST19-Unnamed_8

Genes (8): ASB16 HBP1 NF1 OGFOD2 RNF166 SNAP47 SPON2 ZBTB4
Column: 41586_2025_8771_MOESM3_ESM.xlsx-ST19-Unnamed_9

Genes (9): ADAMTS6 ADAMTSL3 COL27A1 COLGALT2 IL11 PMVK SPRY2 THBS3 VIT
Column: 41586_2025_8771_MOESM3_ESM.xlsx-ST23-Unnamed_1; 41586_2025_8771_MOESM3_ESM.xlsx-ST24-Unnamed_2

Genes (8): ADAMTS6 ADAMTSL3 COL27A1 COLGALT2 IL11 PMVK SPRY2 THBS3
Column: 41586_2025_8771_MOESM3_ESM.xlsx-ST25-Supplementary_Table_25_Combined_frequencies_of_LOF_and_LOF_missense_variants_in_each_sample-set

Genes (10): DGKG GFPT1 H1-0 HLA-DOA HLA-DPB1 MGP PSME4 SFRP4 SMAD6 TGFB1
Column: 41586_2025_8771_MOESM3_ESM.xlsx-ST27-Unnamed_13; 41586_2025_8771_MOESM3_ESM.xlsx-ST27-Unnamed_14

Genes (10): ADM APOE BCAM COL2A1 FES FURIN HEXIM1 KLK11 MAX SKAP1
Column: 41586_2025_8771_MOESM3_ESM.xlsx-ST28-Unnamed_9

Genes (695): AAK1 AARS1 ABCB9 ABCE1 ABTB3 ACADVL ACAN ACTN3 ACYP2 ADAMTS6 ADAMTSL3 ADAR ADARB1 ADD2 ADK ADM ADO ADRA1A AFF3 AIP ALAD ALDH1A2 ALPK3 ALPL AMPD3 AMT ANAPC16 ANAPC4 ANGPTL2 ANK1 ANKRD11 ANTXR1 APOE ARHGAP15 ARHGDIB ARID3B ARL3 ARL6IP4 ASB16 ASIC3 ASTN1 ASTN2 ATG4B ATG7 ATP1A1 ATP2B1 ATP2B4 B9D2 BAG5 BAG6 BANP BBS1 BCAS3 BLM BMAL1 BMI1 BMP2 BMP6 BMPR1B BNC2 BRD2 BRWD1 BSN C1QTNF8 C1orf21 CACNA1H CACNA2D3 CADM1 CAMK2B CAMK2G CAMTA1 CAPN1 CBX1 CCN2 CCR7 CD2BP2 CDC42 CDC50A CDH23 CDK2AP1 CDK5RAP3 CDK6 CEBPB CEP41 CEP72 CERS1 CERS6 CHD2 CHI3L1 CHRD CHRDL2 CHRNA3 CHRNA4 CHRNA5 CHRNB2 CHST10 CHST3 CKB CLCF1 CLCN6 CLCN7 CLEC3A CLIC5 CLOCK CLPTM1L CNRIP1 CNTFR COG5 COL10A1 COL11A1 COL11A2 COL12A1 COL18A1 COL19A1 COL1A2 COL27A1 COL2A1 COL3A1 COL5A2 COL6A1 COL6A2 COL9A1 COLGALT2 COMP COPZ2 CORO1C CPEB4 CPS1 CPT2 CRADD CRIM1 CRLF1 CRTC1 CSF1R CSF3 CSK CSNK2B CTBP2 CTSF CTSK CTU2 CWC27 CYBA CYP11A1 CYP11B1 CYP19A1 CYP26B1 DAG1 DAO DBN1 DBNL DCAF12 DCAKD DDC DDIT4 DEF6 DGKG DIS3L2 DLG4 DLX5 DLX6 DMPK DNAI1 DNAJB2 DNAJC5 DNM2 DNMT1 DNMT3A DOC2A DOT1L DPEP1 DPH1 DPP3 DSE DSP DUSP1 DYM DYNC1I1 DYSF EBF2 ECE1 ECEL1 ECM1 ECRG4 EDC3 EEF1AKMT2 EEF1D EFEMP2 EFR3B EGFLAM EGR2 EHBP1L1 EHD1 EIF2B5 EIF4A1 EIF4G1 ELL2 ELMO1 EMILIN1 ENPP1 EPC1 ERBB2 ERC2 ERCC1 ERCC2 ERG ERGIC1 ERLEC1 ERP27 ERRFI1 ESR1 FAM13A FAM167A FAM53A FAM53B FANCC FARP2 FBLN1 FBN2 FBXO2 FCSK FDX2 FES FGF1 FGF11 FGF18 FGFR3 FGFR4 FGFRL1 FILIP1 FKBP5 FKBP8 FMOD FOSB FOXC1 FOXO1 FOXP2 FRMD8 FST FTO FURIN FUT8 GABPB1 GADD45B GAREM1 GBA1 GDAP1 GDF5 GDF6 GFAP GFPT1 GFPT2 GHR GJC2 GLIS1 GLIS3 GMDS GMPPA GNG7 GNL3 GNPDA1 GPR75-ASB3 GRB10 GRHPR GRK2 GRN GSTCD GYS1 HADHA HBP1 HCRTR2 HDAC7 HDAC9 HDC HFE HHIP HIC1 HIP1R HIRIP3 HLA-DOA HLA-DPB1 HLA-DQB1 HMGA1 HMGA2 HOXB1 HOXB2 HOXB3 HOXB5 HOXB6 HOXB7 HOXB8 HRH1 HSPG2 HTRA1 HTRA3 HYDIN IARS2 IBA57 ICAM1 IDUA IFT140 IFT172 IGF2BP2 IGFBP7 IHH IL11 IL11RA ILF3 IQGAP1 IQSEC1 IRAG1 IREB2 IRX3 ISYNA1 ITGB2 ITGB3 ITPR3 JAZF1 JMJD1C JMJD4 JSRP1 KCNIP1 KCNMA1 KCNMB4 KCNN3 KCTD10 KDM2B KDM6B KDR KIF13A KIF24 KIFBP KLC1 KLF16 KLF4 KYNU LAMB2 LAMC1 LANCL1 LBR LEMD2 LETM1 LGALS1 LGALS3 LHPP LIFR LMNA LMX1B LRIG3 LRSAM1 LTBP1 LTBP3 LVRN MADD MAEA MAML2 MAN2C1 MANBA MAP2K1 MAP2K6 MAPK3 MAPK6 MAPK9 MAPRE3 MASP1 MATN3 MAX MBNL1 MCM3AP MDFI ME1 MED24 MEF2D MEOX1 MFN2 MGP MICU1 MLC1 MLLT10 MLXIP MOCS2 MORF4L1 MPHOSPH9 MPI MPPED2 MPV17 MSI2 MTCH2 MTERF4 MTHFR MTMR2 MTMR9 MVP MYD88 MYL9 MYO5A MYO6 MYORG NCF2 NCOA6 NCOR2 NDST1 NDUFS3 NEGR1 NF1 NFATC1 NFATC2 NFE2L1 NFIA NFKB1 NFKBIE NFKBIL1 NGF NHEJ1 NIBAN1 NISCH NKX2-1 NKX2-5 NLGN2 NMB NME1-NME2 NME2 NMNAT2 NMT1 NOG NOS3 NOTCH2 NPM1 NPPC NR1D1 NR3C1 NRBP1 NRP2 NSD1 NT5DC2 NT5E NTRK1 NUDT2 OAT OBSL1 OGFOD2 OPRL1 OTUD7B OVOL1 P3H2 PACSIN1 PACSIN2 PANX2 PAPPA PARK7 PAX5 PAX9 PBRM1 PBXIP1 PC PCBP3 PCNT PCTP PDCD1 PDGFRB PDLIM7 PEDS1 PEX10 PFKM PGM3 PHGDH PIEZO1 PIK3R1 PLA2G6 PLAT PLAU PLCD1 PLEC PLEKHA1 PLEKHA5 PLEKHM1 PLOD1 PLOD2 PLXNB2 PLXNC1 PMVK POC1A POLE3 POLG POLR1C POLR2A POLR3A POMC POMGNT1 POR PPP1R13L PPP3R1 PRDM4 PRDM5 PRDX1 PRKACB PRKCD PRKCZ PRKG2 PRKN PRSS3 PSMB8 PSMC3 PSME4 PTCH1 PTDSS1 PTGS1 PTHLH PTPN1 PTPN12 PTPN9 PTPRJ PTRH2 PWP1 PYCR2 PYY QTRT1 RAB28 RABGAP1 RAD23B RAF1 RALGPS1 RAP1GAP RAPGEF3 RARRES2 RAVER1 RBM22 RBPJ REEP3 RER1 RERE REST RFLNA RGL1 RGMA RHOA RING1 RLBP1 RNF130 RNF144B RPGRIP1L RTEL1 RUNX2 SALL3 SALL4 SAMD4A SAMD9L SBF2 SCAMP5 SCRN2 SCUBE3 SCYL1 SDC1 SEC16B SENP1 SERPINA1 SERPINA3 SERPINF1 SFRP4 SGCE SHC1 SIPA1 SIX5 SKI SLC13A4 SLC19A3 SLC25A13 SLC26A4 SLC29A1 SLC35G6 SLC39A8 SLC40A1 SLC44A2 SLC4A2 SLC6A3 SLC7A5 SMAD3 SMAD6 SMARCA4 SMG6 SNAP47 SORL1 SOST SOX5 SOX9 SP2 SP6 SPATA2L SPHK2 SPI1 SPRY2 SPTB SPTBN2 SQSTM1 SRD5A3 SRR SSTR5 ST6GAL2 STAG1 STAU2 STK25 STK39 STMP1 STRBP STUB1 SUFU SULF2 SYNE1 SYNPO TBX15 TBX18 TBX2 TBX21 TBX3 TBX4 TBX5 TBX6 TCF20 TCF4 TCOF1 TEAD1 TET1 TFAP2B TGFA TGFB1 THBS3 THPO THRA TIA1 TLN2 TLR4 TMEM165 TMEM184B TMEM63B TMEM70 TNC TNF TNFRSF1B TNFSF11 TNFSF12 TNFSF13 TNNC1 TPM1 TPPP TRAPPC2L TREM1 TREM2 TRIM32 TRIM37 TRIM54 TRIOBP TRIP13 TRPM4 TRPM7 TSEN15 TSPAN2 TXNDC5 UBAP1 UBE3B UNC5C UNG USP8 UTS2 VAC14 VANGL1 VCL VDAC3 VDR VEGFA VGLL4 VIT WBP1L WDR35 WHRN WLS WNT3 WNT5A WSCD2 WWOX WWP2 YPEL2 YY1 ZBTB4 ZBTB46 ZC3H11A ZCCHC14 ZDHHC24 ZEB2 ZFP64 ZNF365 ZNF469 ZNF592 ZNRD2 ZRANB1 ZSCAN2
Column: 41586_2025_8771_MOESM3_ESM.xlsx-ST29-Supplementary_Table_29_Effector_genes_and_membership_of_highlighted_pathways

Genes (693): AAK1 AARS1 ABCB9 ABCE1 ABTB3 ACADVL ACAN ACTN3 ACYP2 ADAMTS6 ADAMTSL3 ADAR ADARB1 ADD2 ADK ADM ADO ADRA1A AFF3 AIP ALAD ALDH1A2 ALPK3 ALPL AMPD3 AMT ANAPC16 ANAPC4 ANGPTL2 ANK1 ANKRD11 ANTXR1 APOE ARHGAP15 ARHGDIB ARID3B ARL3 ARL6IP4 ASB16 ASIC3 ASTN1 ASTN2 ATG4B ATG7 ATP1A1 ATP2B1 ATP2B4 B9D2 BAG5 BAG6 BANP BBS1 BCAS3 BLM BMAL1 BMI1 BMP2 BMP6 BMPR1B BNC2 BRD2 BRWD1 BSN C1QTNF8 C1orf21 CACNA1H CACNA2D3 CADM1 CAMK2B CAMK2G CAMTA1 CAPN1 CBX1 CCN2 CCR7 CD2BP2 CDC42 CDC50A CDH23 CDK2AP1 CDK5RAP3 CDK6 CEBPB CEP41 CEP72 CERS1 CERS6 CHD2 CHI3L1 CHRD CHRDL2 CHRNA3 CHRNA4 CHRNA5 CHRNB2 CHST10 CHST3 CKB CLCF1 CLCN6 CLCN7 CLEC3A CLIC5 CLOCK CLPTM1L CNRIP1 CNTFR COG5 COL10A1 COL11A1 COL11A2 COL12A1 COL18A1 COL19A1 COL1A2 COL27A1 COL2A1 COL3A1 COL5A2 COL6A1 COL6A2 COL9A1 COLGALT2 COMP COPZ2 CORO1C CPEB4 CPS1 CPT2 CRADD CRIM1 CRLF1 CRTC1 CSF1R CSF3 CSK CSNK2B CTBP2 CTSF CTSK CTU2 CWC27 CYBA CYP11A1 CYP11B1 CYP19A1 CYP26B1 DAG1 DAO DBN1 DBNL DCAF12 DCAKD DDC DDIT4 DEF6 DGKG DIS3L2 DLG4 DLX5 DLX6 DMPK DNAI1 DNAJB2 DNAJC5 DNM2 DNMT1 DNMT3A DOC2A DOT1L DPEP1 DPH1 DPP3 DSE DSP DUSP1 DYM DYNC1I1 DYSF EBF2 ECE1 ECEL1 ECM1 ECRG4 EDC3 EEF1AKMT2 EEF1D EFEMP2 EFR3B EGFLAM EGR2 EHBP1L1 EHD1 EIF2B5 EIF4A1 EIF4G1 ELL2 ELMO1 EMILIN1 ENPP1 EPC1 ERBB2 ERC2 ERCC1 ERCC2 ERG ERGIC1 ERLEC1 ERP27 ERRFI1 ESR1 FAM13A FAM167A FAM53A FAM53B FANCC FARP2 FBLN1 FBN2 FBXO2 FCSK FDX2 FES FGF1 FGF11 FGF18 FGFR3 FGFR4 FGFRL1 FILIP1 FKBP5 FKBP8 FMOD FOSB FOXC1 FOXO1 FOXP2 FRMD8 FST FTO FURIN FUT8 GABPB1 GADD45B GAREM1 GBA1 GDAP1 GDF5 GDF6 GFAP GFPT1 GFPT2 GHR GJC2 GLIS1 GLIS3 GMDS GMPPA GNG7 GNL3 GNPDA1 GRB10 GRHPR GRK2 GRN GSTCD GYS1 HADHA HBP1 HCRTR2 HDAC7 HDAC9 HDC HFE HHIP HIC1 HIP1R HIRIP3 HLA-DOA HLA-DPB1 HLA-DQB1 HMGA1 HMGA2 HOXB1 HOXB2 HOXB3 HOXB5 HOXB6 HOXB7 HOXB8 HRH1 HSPG2 HTRA1 HTRA3 HYDIN IARS2 IBA57 ICAM1 IDUA IFT140 IFT172 IGF2BP2 IGFBP7 IHH IL11 IL11RA ILF3 IQGAP1 IQSEC1 IRAG1 IREB2 IRX3 ISYNA1 ITGB2 ITGB3 ITPR3 JAZF1 JMJD1C JMJD4 JSRP1 KCNIP1 KCNMA1 KCNMB4 KCNN3 KCTD10 KDM2B KDM6B KDR KIF13A KIF24 KIFBP KLC1 KLF16 KLF4 KYNU LAMB2 LAMC1 LANCL1 LBR LEMD2 LETM1 LGALS1 LGALS3 LHPP LIFR LMNA LMX1B LRIG3 LRSAM1 LTBP1 LTBP3 LVRN MADD MAEA MAML2 MAN2C1 MANBA MAP2K1 MAP2K6 MAPK3 MAPK6 MAPK9 MAPRE3 MASP1 MATN3 MAX MBNL1 MCM3AP MDFI ME1 MED24 MEF2D MEOX1 MFN2 MGP MICU1 MLC1 MLLT10 MLXIP MOCS2 MORF4L1 MPHOSPH9 MPI MPPED2 MPV17 MSI2 MTCH2 MTERF4 MTHFR MTMR2 MTMR9 MVP MYD88 MYL9 MYO5A MYO6 MYORG NCF2 NCOA6 NCOR2 NDST1 NDUFS3 NEGR1 NF1 NFATC1 NFATC2 NFE2L1 NFIA NFKB1 NFKBIE NFKBIL1 NGF NHEJ1 NIBAN1 NISCH NKX2-1 NKX2-5 NLGN2 NMB NME1-NME2 NME2 NMNAT2 NMT1 NOG NOS3 NOTCH2 NPM1 NPPC NR1D1 NR3C1 NRBP1 NRP2 NSD1 NT5DC2 NT5E NTRK1 NUDT2 OAT OBSL1 OGFOD2 OPRL1 OVOL1 P3H2 PACSIN1 PACSIN2 PANX2 PAPPA PARK7 PAX5 PAX9 PBRM1 PBXIP1 PC PCBP3 PCNT PCTP PDCD1 PDGFRB PDLIM7 PEDS1 PEX10 PFKM PGM3 PHGDH PIEZO1 PIK3R1 PLA2G6 PLAT PLAU PLCD1 PLEC PLEKHA1 PLEKHA5 PLEKHM1 PLOD1 PLOD2 PLXNB2 PLXNC1 PMVK POC1A POLE3 POLG POLR1C POLR2A POLR3A POMC POMGNT1 POR PPP1R13L PPP3R1 PRDM4 PRDM5 PRDX1 PRKACB PRKCD PRKCZ PRKG2 PRKN PRSS3 PSMB8 PSMC3 PSME4 PTCH1 PTDSS1 PTGS1 PTHLH PTPN1 PTPN12 PTPN9 PTPRJ PTRH2 PWP1 PYCR2 PYY QARS1 QTRT1 RAB28 RABGAP1 RAD23B RAF1 RALGPS1 RAP1GAP RAPGEF3 RARRES2 RAVER1 RBM22 RBPJ REEP3 RER1 RERE REST RGL1 RGMA RHOA RING1 RLBP1 RNF130 RNF144B RPGRIP1L RTEL1 RUNX2 SALL3 SALL4 SAMD4A SAMD9L SBF2 SCAMP5 SCRN2 SCUBE3 SCYL1 SDC1 SEC16B SENP1 SERPINA1 SERPINA3 SERPINF1 SFRP4 SGCE SHC1 SIPA1 SIX5 SKI SLC13A4 SLC19A3 SLC25A13 SLC26A4 SLC29A1 SLC35G6 SLC39A8 SLC40A1 SLC44A2 SLC4A2 SLC6A3 SLC7A5 SMAD3 SMAD6 SMARCA4 SMG6 SNAP47 SORL1 SOST SOX5 SOX9 SP2 SP6 SPATA2L SPHK2 SPI1 SPRY2 SPTB SPTBN2 SQSTM1 SRD5A3 SRR SSTR5 ST6GAL2 STAG1 STAU2 STK25 STK39 STMP1 STRBP STUB1 SUFU SULF2 SYNE1 SYNPO TBX15 TBX18 TBX2 TBX21 TBX3 TBX4 TBX5 TBX6 TCF20 TCF4 TCOF1 TEAD1 TET1 TFAP2B TGFA TGFB1 THBS3 THPO THRA TIA1 TLN2 TLR4 TMEM165 TMEM184B TMEM63B TMEM70 TNC TNF TNFRSF1B TNFSF11 TNFSF12 TNFSF13 TNNC1 TPM1 TPPP TRAPPC2L TREM1 TREM2 TRIM32 TRIM37 TRIM54 TRIOBP TRIP13 TRPM4 TRPM7 TSEN15 TSPAN2 TXNDC5 UBAP1 UBE3B UNC5C UNG USP8 UTS2 VAC14 VANGL1 VCL VDAC3 VDR VEGFA VGLL4 VIT WBP1L WDR35 WHRN WLS WNT3 WNT5A WSCD2 WWOX WWP2 YPEL2 YY1 ZBTB4 ZBTB46 ZC3H11A ZCCHC14 ZDHHC24 ZEB2 ZFP64 ZNF365 ZNF469 ZNF592 ZNRD2 ZRANB1 ZSCAN2
Column: 41586_2025_8771_MOESM3_ESM.xlsx-ST29-Unnamed_1

Genes (69): ADRA1A ATP1A1 CACNA1H CACNA2D3 CDK6 CHRNA3 CHRNA4 CHRNB2 COL11A1 COL11A2 COL18A1 COL1A2 COL27A1 COL2A1 COL3A1 COL5A2 COL6A1 COL6A2 CPS1 CSF1R CYP11A1 CYP11B1 CYP19A1 DDC DNMT1 DNMT3A DPEP1 ERBB2 ESR1 FGFR3 FGFR4 GHR HCRTR2 HDAC7 HDAC9 HRH1 IL11RA ITGB2 ITGB3 KDR LAMB2 LAMC1 MAP2K1 NDUFS3 NISCH NPM1 NR3C1 NTRK1 PDCD1 PDGFRB PLAT POLE3 PRKCD PRKCZ PSMB8 PSMC3 PTGS1 RAF1 SLC29A1 SLC6A3 SOST SRD5A3 SSTR5 TGFB1 THRA TNF TNFSF11 VDR VEGFA
Column: 41586_2025_8771_MOESM3_ESM.xlsx-ST30-Unnamed_1; 41586_2025_8771_MOESM3_ESM.xlsx-ST30-Unnamed_2

Genes (673): ABAT ABCB1 ABCC2 ABCC4 ABHD17C ACAN ACE ACE2 ACO1 ADAMTS2 ADAMTS4 ADAMTS5 ADAMTSL1 ADARB1 ADARB2 ADCYAP1R1 ADGRB2 ADGRB3 ADH1B ADRA1A ADRA1D ADRA2A ADRB1 ADRB2 AEBP2 AFF3 AK5 AKAP10 AKT3 ALDH1A2 AMIGO3 ANAPC4 ANK3 ANKK1 ANKS1A AOC1 AOPEP APEH APOA5 APOC1 APOE AQP2 ARB2A ARID4A ARL14EP ARL5B ARMC12 ARRB2 ARVCF ASTN1 ASTN2 ATAD2B ATP2C1 ATP2C2 ATP7B ATP8A2 ATXN1 ATXN2 AVPR1A B2M B4GALNT3 BAHCC1 BAZ2B BBX BCKDK BDNF BLTP3A BMAL1 BMP5 BMP6 BPTF BRWD1 BSN BUD23 C12orf60 C17orf67 C4orf33 C8orf34 CAB39L CACNA1A CACNA1E CACNA2D1 CACNA2D2 CACNA2D3 CACNB2 CACNG2 CALCA CALCRL CALN1 CALU CAMK4 CAMKV CAMTA1 CAPN2 CARF CBS CCDC190 CCND1 CCR2 CD14 CD247 CD9 CDCA3 CDH12 CDH13 CDH18 CELF4 CENPA CEP120 CEP170 CFDP1 CHLSN CHRM2 CHRM3 CHRNA1 CHRNA3 CHRNA5 CHST3 CIMAP2 CLIC5 CLOCK CNGB1 CNR1 CNTN3 CNTNAP2 COCH COL11A1 COL27A1 COL4A1 COL7A1 COLGALT2 COMT CP CPS1 CPSF6 CRADD CRHBP CRHR1 CRHR2 CRTC3 CSMD1 CTNNA2 CTSG CUX1 CYP19A1 CYP1A2 CYP2B6 CYP2D7 CYP3A4 DBH DCC DCDC1 DEFB134 DEFB136 DGKI DIS3L2 DMD DNAJA3 DPEP1 DPH6 DRD2 DRD3 DSC3 DUSP10 DYNC1I1 ECM1 ECRG4 EDN1 EDNRA EDNRB EFNB2 EHBP1L1 EIPR1 ELAC2 ENPP1 EPHA3 EPHA5 EPHA7 ERBB3 EREG ERG ESR1 ESR2 ESRRB EXD2 EXD3 F2 F5 FAAH FAF1 FAF2 FANCL FBXL19 FCAMR FGD4 FGF10 FGF13 FGF18 FGF3 FGF6 FGFR4 FHIP2B FHL5 FILIP1 FKBP5 FNDC3B FOXP2 FSHR FTCDNL1 FTO FXN FZD3 GABRA3 GABRB1 GABRB2 GABRR1 GALNT17 GCH1 GDF5 GLIS3 GNAS GPBP1L1 GPD2 GPR84 GPX7 GRIA1 GRIA3 GRIN2A GRK3 GRK4 GRK5 GRM7 GSDMC H1-0 HCRTR1 HCRTR2 HDAC4 HDAC9 HFE HIC1 HLA-DPA1 HMCN2 HORMAD2 HPSE2 HTR1A HTR2A HTR2C HTR3A HTR3B HTRA1 ICA1L ICAM1 ID4 IFNG IFRD1 IFT81 IL10 IL10RB IL11 IL12B IL13 IL16 IL18RAP IL19 IL1A IL1B IL1R1 IL1R2 IL1RN IL37 IL4 IL6 IL9 ILDR2 ILRUN IMPA2 INA INSR INTS3 IP6K1 IQGAP1 IQSEC3 IRAG1 IRF2BP1 ITGB5 ITIH1 ITIH2 ITIH4 JADE2 JAKMIP3 KCNA1 KCNB2 KCND2 KCND3 KCNG2 KCNG4 KCNJ3 KCNJ6 KCNK2 KCNK5 KCNK9 KCNMA1 KCNN2 KCNN3 KCNQ3 KCNS1 KDM2A KDR KIAA0040 KIFBP KLF12 KLF7 KLHL1 KMT5A KNDC1 KNTC1 KRR1 L3MBTL3 LAMA2 LAMB3 LATS1 LEMD2 LIME1 LIMK2 LOC105377864 LPP LRCH1 LRFN5 LRIG3 LRP1 LTA LTBP1 LTBP2 LVRN MACROD2 MAD1L1 MAML2 MAML3 MAN1A2 MAOB MAP2K1 MAP2K6 MAPK1 MAPK14 MAPKAP1 MAPRE3 MARCHF4 MCF2 MDGA2 MEF2D MEFV MERTK METTL21A MIER3 MIPOL1 MKRN1 MLLT10 MMP17 MMP9 MN1 MON1A MPDZ MPPED2 MSANTD1 MSH2 MSRA MT4 MTDH MTF1 MTHFD1 MTHFR MTR MTRFR MTRR MUC4 MX1 MYD88 MYO5A MYRF MYT1L NACA2 NALCN NASP NAV3 NCAM1 NCK1 NCOR2 NEBL NEFM NF1 NFIB NFKBIA NGFR NLGN1 NMRAL1 NMT1 NNMT NOG NOL4L NOP14 NOS1 NOS2 NOS3 NOTCH1 NOTCH3 NPSR1 NPTN NR3C1 NRIP1 NRP1 NRXN1 NSD1 NSRP1 NTRK1 NTRK3 NTSR1 NUCB2 NUFIP2 NUMB ONECUT2 OPCML OPN3 OPRD1 OPRK1 OPRM1 OR52B2 P2RX7 P3H2 PACRG PARD6G PATJ PATL2 PBRM1 PBX3 PCDH9 PCP2 PCSK6 PDE11A PDE6C PDGFC PDYN PGAP6 PGR PHACTR1 PHETA2 PHF2 PIK3C2G PITPNA PITPNC1 PJA2 PKD1L3 PKNOX1 PLCE1 PLCG2 PLEKHA1 PLEKHA5 POC5 POLD3 POLD4 POLE POLG POLR1C POM121L2 POMC PON1 POU3F3 PPFIA2 PRAG1 PRDM16 PRKCA PRKN PROM1 PRR16 PRR20A PSRC1 PTGS1 PTGS2 PTK2 PTPRJ RAB5B RABGAP1L RALGPS1 RAMP1 RAPH1 RBM6 RECK RERE RETN RFLNA RGS12 RNF123 RNF144B RNF213 ROBO2 RORA RPEL1 RPRD2 RSU1 RTP4 RUNX2 RYR2 SAMD8 SASH1 SBK2 SBNO1 SCAI SCN10A SCN11A SCN1A SCN5A SCN9A SCNN1A SCUBE1 SDK1 SDK2 SEMA3F SERPINA1 SERPINA6 SF3A3 SFMBT1 SFRP1 SGCZ SGIP1 SHMT1 SIGMAR1 SLC10A7 SLC11A2 SLC17A8 SLC22A3 SLC24A2 SLC24A3 SLC25A3 SLC27A6 SLC35F6 SLC39A8 SLC39A9 SLC44A2 SLC45A4 SLC52A1 SLC6A2 SLC6A3 SLC6A4 SLC9A9 SLITRK1 SMAD3 SMAD4 SMG6 SMO SNAP25 SNAP47 SNAP91 SND1 SNX8 SOD2 SORCS3 SOX11 SOX2 SOX5 SOX6 SOX7 SP4 SP5 SPAG17 SPAST SPEG SPINK2 SPOCK2 SPON1 STAG1 STAT6 STIMATE-MUSTN1 STPG2 STX1A STX1B SUGCT SUPT3H SUV39H2 SVEP1 SYN3 SYNE1 SYT16 TAAR1 TAAR2 TAC1 TACC3 TACR1 TAFA1 TAOK3 TBC1D21 TCF23 TCF4 TCL1A TCP11 TEAD1 TEC TENM2 TF TFRC TG TGFA TGFB1 TGFB2 TH TIPIN TLL2 TLN2 TLR2 TLR4 TMEM150C TMEM18 TMEM182 TMEM51 TNC TNF TNFRSF11B TNFRSF1A TNFRSF1B TNKS TPH1 TPH2 TRAIP TRIO TRMT9B TRPA1 TRPC1 TRPC4 TRPM6 TRPM8 TRPV1 TRPV2 TRPV3 TRPV4 TSEN15 TSKU TSPAN12 TSPAN18 TSPO TXK TXNRD2 UBAP2 UBE3D UGT2B7 UNC13C USP2 USP8 UTRN UTS2 VAC14 VDR VEPH1 VGLL4 VPS33B WBP2NL WNT2 WNT2B WSCD2 WWP2 XKR4 XKR6 YAP1 ZBBX ZBTB46 ZGPAT ZKSCAN2 ZMIZ1 ZNF423 ZNF429 ZNF555 ZNF568 ZPBP ZSCAN20 ZSCAN25 ZWILCH
Column: 41586_2025_8771_MOESM3_ESM.xlsx-ST31-Unnamed_8

Paper: PMC12119359 (part 3 of 3)
